Paper: PMC4487669
Gene lists read by software from the paper's tables and supplementary files (Rummagene). Names were converted to human gene symbols, whatever the organism studied; row order is not kept.

Column: or-34-02-0585.nxml--Name
Caption: and also differentially expressed exon-related genes. Furthermore, they were regulated by differentially expressed miRNAs (**Table I**)  Thirteen differentially expressed genes under the regulation of differentially expressed miRNAs and methylationERGFLI1RPS6KA2STARD8PDZD2GPR56SDC1EGLN3COL5A1AATKGAB2DOT1LTHBS2
Genes (13): EGLN3, ERG, STARD8, PDZD2, DOT1L, THBS2, ADGRG1, GAB2, SDC1, LMTK1, RPS6KA2, FLI1, COL5A1
